Paper: PMC9821462
Gene lists read by software from the paper's tables and supplementary files (Rummagene). Names were converted to human gene symbols, whatever the organism studied; row order is not kept.

Column: pone.0280189.s001.docx-0-SL_No
Caption: 3 and Item 9 were slightly modified. Detailed tables are available in supporting information (**S1 Table**)  Rating of face validity of items of TAWS– 16 by experts.(DOCX)  Click here for additional data file
Genes (11): CD82, CRYBG1, DENND2B, IL24, KLF6, MMP11, RECK, SDCBP, ST13, ST14, ST7
